Gene lists read by software from the paper's tables and supplementary files (Rummagene). Names were converted to human gene symbols, whatever the organism studied; row order is not kept.

Genes (10): CD4 FAS CD27 IL7R HAVCR2 IL2RB CCR7 CD19 CR2 CD8A
Column: AJH-100-626-s001.docx-0-Antibody

Paper: PMC11886505
